Gene lists read by software from the paper's tables and supplementary files (Rummagene). Names were converted to human gene symbols, whatever the organism studied; row order is not kept.

Genes (46): AGBL2 AP3S2 APOC3 ATP5MC2 BAAT BSND CCDC137 CCR2 CGN CHEK1 CLDN23 COL7A1 CRISPLD2 CROCC CRYBA4 CTU1 CYP4F22 DHDH DPEP2 ECH1 ELP5 EMX2 ERBB3 ESPN FCGBP GCDH GCK IL1B INPP1 ITGA7 MMP7 PHLDA3 PLCD3 PLCD4 PLEKHG5 PMVK PROM2 RASAL3 RUFY4 RUNDC3A SCRN2 SHH SMOC2 SMPD2 STX3 TJP3
Column: 12864_2018_5033_MOESM3_ESM.xlsx-Fay_Heat_Saline-Gene_Symbol
Caption: Considering only unique exonic mapped reads, 22,22**3**  Significant differential expression in each comparison between treatments or chicken lines. Contains DESeq2 results for all significant DE genes (q-value < 0.05, |log2FC| ≥ 1.0). (XLSX 1400 kb)

Genes (326): ABCA8 ABI3BP ACKR1 ACOD1 ACTA2 ACTG2 ADAMTS1 ADAMTS15 ADAMTS19 ADAMTS20 ADAMTS4 ADGB ADIPOQ ADRA1B AGRN ALOX5 AMHR2 ANGPTL4 ANK2 AOC3 APOBEC2 APOLD1 AQP4 AREG ARHGAP36 ARHGEF4 ARL4A ARRDC3 ASB2 ASIC1 ATF3 ATP1B4 B3GALT2 BAG3 BBOX1 BMP4 BTNL2 C7 CACNA1E CACNB2 CADPS CALD1 CAMK4 CAV1 CAVIN1 CCDC141 CCDC3 CCKAR CCN1 CCN2 CD9 CDH13 CDH4 CDO1 CEBPD CFL2 CHAC1 CHGA CHRDL2 CHRNA3 CHRNA7 CKB CLDN5 CMBL COL11A1 COL1A1 COL1A2 COL28A1 COL2A1 COL3A1 COL4A5 COL4A6 COL6A3 CORO6 CPEB2 CREM CRISPLD2 CRTAC1 CSRP1 CTNNA2 CTXN1 CYP3A5 DBH DCLK1 DDC DES DGKG DNAJB5 DNER DPEP2 DRD1 DRP2 DTNA DUSP1 DUSP26 DUSP8 DYNC1I1 EDN1 EDN2 EGFLAM EGR1 EHD2 ELAVL4 ELN EML1 EMP1 ENO2 F2RL3 FAIM2 FAM20A FBN1 FIBIN FKBP5 FMOD FOS FOSL2 FOXF1 FOXO3 FOXO6 FRMPD3 G0S2 G6PC1 GADD45G GAP43 GBE1 GDF2 GJA5 GJB1 GLUL GNAO1 GREM2 GRIN2A GSN HDC HEPACAM HHATL HLF HSPA2 HSPB1 HSPB8 HSPB9 IFITM5 IL11RA ITGA8 JAKMIP3 JAM3 JDP2 JUN KCNE4 KCNF1 KCNJ8 KCNK4 KCNMA1 KIF1A KIF5A KLF15 KLF4 KLF9 KLHDC8A KRT20 KRT23 LAMA2 LEPR LHFPL5 LIMS2 LINGO1 LMO1 LMO3 LOXL4 LRRC32 LSMEM1 MAB21L2 MAFF MAP6 MAT1A MATN3 MFAP3L MGP MMD2 MMP1 MMP27 MPZ MSMP MT3 MUSTN1 MXRA7 MYL9 MYLK NACAD NACC2 NCS1 NDRG1 NECAB2 NEFH NEFL NEXN NFIL3 NID1 NID2 NKX3-2 NLGN4X NMNAT2 NMUR1 NOBOX NOCT NPTX1 NR4A1 NR4A2 NR4A3 NSG2 OGDHL OLFM1 P2RX1 P4HA3 PAPPA2 PAPSS2 PARM1 PCBP3 PDE3A PDE4B PDK4 PDLIM7 PGBD5 PHLDA1 PHLDA2 PIM3 PLAAT1 PLAC9 PLCL1 PLCXD3 PLEK2 PLP1 PMP22 POPDC2 PPP1R12B PRKG1 PRSS35 PTPRZ1 PYGB RAB26 RAB40B RAI2 RASD1 RASGRF2 RASL11B RASL12 RBPMS2 REEP1 RELN RGS2 RGS4 RGS5 RHOB RIMS1 RIMS3 RND3 RPRML RRAD RTN1 RUSC2 S100A9 S100B SCN2B SEMA3C SGK1 SIK1 SLC18A2 SLC22A3 SLC35F1 SLC38A4 SLIT1 SLIT3 SMTN SNCA SNCB SNCG SOCS3 SORBS1 SORBS2 SORCS2 SOX7 SPARC SPEG SPOCK1 SPP1 SPRY1 SSPN STARD13 STMN3 SYBU SYN2 SYT12 TACR2 TAFA3 TEAD4 TENM4 THBS1 TMEM200A TMEM278 TMEM52 TMOD2 TNC TNFAIP6 TNFRSF6B TNFSF4 TNIP2 TNNC2 TNS1 TPM1 TPM2 TRABD2B TRIB1 TRIM67 TRPV2 TTLL7 TTPA TUB TUBB3 TULP1 UNC80 UTS2B VAT1L VCL VWA1 WFDC1 WSCD1
Column: 12864_2018_5033_MOESM3_ESM.xlsx-Fay_Thermoneutral_LPS-Gene_Symbol

Genes (589): AAAS ABCA12 ABCA9 ABCB8 ABHD1 ABLIM3 ACBD4 ACOD1 ACP5 ACVR1C ADAMTSL5 ADGB ADGRV1 ADM2 AGBL2 AGBL5 AHDC1 AIP AKR1D1 ALOX5 AMT ANAPC11 ANGPT4 ANKLE1 ANKRD13B ANKRD13D ANKRD39 APBB1 APELA APLNR ARHGEF17 ARMC5 ARSI ASAP3 ASIC4 ATF7 ATG9B ATP10D ATP5MC2 ATP6V1B1 ATRAID ATXN7L2 AVPR1B B3GNT3 B9D2 BAAT BARX1 BARX2 BAZ2A BCAR1 BCKDHA BGLAP BMP1 BSPRY BTBD19 C2CD4C CAD CARMIL2 CARMIL3 CBX4 CCDC102A CCDC137 CCDC142 CCDC9 CCR10 CCR2 CD34 CD5 CD7 CDC26 CDC6 CDH17 CDH3 CDK2AP2 CEBPA CELSR2 CENPA CFAP206 CFP CGN CHEK1 CHRNA9 CHRNB1 CIAO1 CLDN23 CLDN4 CLDN7 CLN3 CMBL CNTF CNTFR COBL COL13A1 COL16A1 COL18A1 COL7A1 COL9A2 COQ4 CORO2B CORO7 CPLANE2 CPLX2 CPLX3 CPN2 CRABP2 CRELD1 CRIP2 CRISPLD2 CRLF1 CRTC2 CSAD CSF1 CSRNP2 CSRP2 CTDNEP1 CTU1 CYB561D2 CYP24A1 CYP3A5 DAZAP2 DBN1 DCAF11 DCHS1 DCSTAMP DDIT3 DEPTOR DGUOK DHDH DHH DHRS13 DLL3 DMAC2 DMBT1 DNAH10 DNAJC5G DOHH DOK3 DPEP2 DQX1 DSG4 DUSP23 DYNLT4 EBP ECH1 ECSIT EEF1G EFNA2 EFNB1 EGF EIF4B EIF4EBP2 EIF5A ELP5 EMID1 EMILIN1 ENGASE ERBB2 ESAM ESPN ETNK2 EXOSC5 EXTL1 F13A1 FAM110A FAM171A2 FAM181B FAT2 FBLIM1 FDPS FERMT3 FGF6 FGL2 FHIP1B FJX1 FKBP11 FKBP2 FKBP5 FLOT1 FOXE1 FPGS FRMD8 FSCN1 FSTL3 FUS FZD2 G0S2 G6PC3 GADD45GIP1 GBE1 GCDH GDPGP1 GEMIN7 GGCX GIT1 GLI1 GLIS2 GLMP GLYATL3 GNMT GPAA1 GPKOW GPR142 GPR37 GPRC5C GPT GRIN2C GRM3 GRM7 GRN GSE1 GTPBP3 GZMM H2AJ H2AX H2AZ2 HACL2 HAX1 HDAC5 HDDC3 HES1 HGH1 HIC1 HIGD2B HNRNPA0 HNRNPUL1 HR HSPA2 HSPB9 HSPBP1 HSPG2 HYAL3 ID1 IER5 IGFBP4 IL17RC IL17RE IL1B IL1RAP IL34 IL4I1 IL6R IMP3 INAFM2 INO80B INO80E INSC IPO4 IRX6 ISM1 ISOC2 ISYNA1 ITGA3 ITGA7 ITGB7 ITIH6 JTB JUNB JUND KANSL2 KCNB2 KCNK2 KCNK4 KEAP1 KIAA1614 KIAA1755 KIT KLF1 KLF2 KLHL4 KMT5C LAD1 LAMA2 LAMB2 LAMTOR2 LBX2 LDHD LDLR LENG8 LGR6 LHFPL5 LIMCH1 LIPE LLGL1 LMNA LONRF3 LPXN LRFN1 LRRC20 LRRC32 LRRC3C LSM10 LZTS1 LZTS2 MAP3K6 MAP7D1 MAP7D2 MAX MBLAC1 MECP2 MED11 MED29 MEF2B MEOX2 METRN METTL25B METTL27 MEX3B MGAT1 MID1IP1 MIDN MISP MOGS MPL MPP2 MRI1 MRPL4 MRPL41 MRPL43 MRPL55 MRPS12 MRPS16 MRPS21 MRPS24 MSX1 MTERF4 MTFP1 MTMR11 MTNR1B MUS81 MVD MXD3 MZB1 N4BP3 NAB2 NAGK NAGLU NCKAP5L NDUFA13 NDUFAF3 NDUFAF8 NDUFB7 NDUFS8 NDUFV1 NEFM NFIL3 NFIX NFKB2 NHSL3 NICN1 NID1 NLGN3 NOS3 NPM2 NRG2 NTRK1 NUDT16L1 OGG1 OLFML2B OPA3 OSBPL7 OTUB1 PAQR5 PBXIP1 PC PCDH12 PCK2 PCOLCE PDF PDLIM4 PEAR1 PEBP4 PELP1 PEX11B PFAS PHC2 PHLDA3 PHLDB1 PIH1D1 PIN4 PLA2R1 PLCD3 PLD3 PLEKHA6 PLEKHG5 PLEKHH3 PLEKHS1 PLIN4 PLP1 PLPPR3 PMVK PNKP PODXL POLR3D PORCN PPIL1 PPOX PPP1R12C PPP1R1B PPP1R35 PPP2R1A PPRC1 PREB PRR15L PRR7 PRRX2 PRUNE1 PSMB6 PSRC1 PTGDR PTGER2 PTPMT1 PTPRN PTPRZ1 PYGO2 QPCTL QTRT1 RAD9A RAPGEF3 RAPGEFL1 RASA4 RASAL1 RASAL3 RASSF1 RASSF10 RB1 RCCD1 RELA REM1 RENBP RFX1 RGS4 RIIAD1 RIPOR1 RNF115 RORC RPL18A RPRML RPS28 RPUSD3 RRS1 RTKN RUFY4 RUNDC3A S100A14 S1PR2 SAMD14 SAMD4B SCARF2 SCNM1 SCO2 SCRN2 SCUBE3 SCYL1 SDK2 SELENOH SELENOW SEMA3G SEMA4B SEMA4G SEMA6C SERF2 SFN SFTPB SGCZ SHE SHH SHROOM4 SIX2 SKIC2 SLC1A7 SLC24A2 SLC25A34 SLC25A39 SLC26A4 SLC38A11 SLC39A1 SLC4A1 SLC4A2 SLC5A6 SLC61A1 SLC6A8 SMUG1 SNTB2 SNX21 SORBS3 SOWAHB SOX8 SOX9 SP1 SPAG5 SPATA2L SPC24 SPOCK2 SPRYD3 SPTB SPTBN2 SRA1 SREBF1 SSBP4 STMN3 STRA6 SUOX SUSD2 SUV39H1 SVBP SYDE1 SYNPO SYPL2 SYTL1 TAF6 TAF6L TARBP2 TARS2 TBCB TBKBP1 TBX21 TBXA2R TCF15 TCF7L1 TCN2 TDO2 TESPA1 TFE3 TGFB1 THEM4 TIMCC TIMELESS TIMM10 TIMM10B TIMM13 TINAGL1 TKFC TLX2 TMEM108 TMEM109 TMEM132A TMEM132C TMEM147 TMEM167B TMEM200B TMEM216 TMEM223 TMEM278 TMEM35B TMEM98 TMUB1 TNFRSF14 TNFSF4 TNNC2 TNS4 TOMM6 TPST1 TRAPPC5 TRIM3 TRIM62 TRNP1 TRPT1 TSFM TTC24 TUBA1C TYSND1 UBA7 UBALD1 UBTD1 UQCC3 USHBP1 USP2 VASN VLDLR VPS72 VWA5B2 WBP1 WDR55 WDR74 WDR76 WNT10A WNT11 WNT5B WNT6 ZC3H10 ZFAND2B ZFPM1 ZFTRAF1 ZNF282 ZNF385A ZNF513 ZNF653 ZNF687 ZNRD2
Column: 12864_2018_5033_MOESM3_ESM.xlsx-Fay_Heat_LPS-Gene_Symbol

Genes (29): BEST4 CCNQ COX8A DCAF11 EMILIN1 EXOSC6 F8A3 FJX1 FMC1 HDDC3 HIGD2B HR ID1 LRFN1 MEA1 MOGS MRPL43 NDUFAF8 NDUFB7 PAX2 POLD4 PPP1R35 RPUSD3 SLC39A1 SOX17 TSFM WBP1 WNT6 ZFTRAF1
Column: 12864_2018_5033_MOESM3_ESM.xlsx-Fay_Heat_LPStoHeat_Saline-Gene_Symbol

Genes (1006): AAAS ABCB8 ABHD1 ABHD3 ABLIM3 ACBD4 ACBD7 ACKR1 ACP5 ACTA2 ADAM19 ADAM22 ADAMTS15 ADAMTS19 ADAMTS20 ADAMTS4 ADAMTSL5 ADCY8 ADD2 ADGRA2 ADGRB1 ADGRD1 ADGRG4 ADGRL3 ADIPOQ ADM2 ADRA2B ADRB1 AEBP1 AGAP3 AGBL5 AGRN AHDC1 AHNAK2 AKR1D1 ALDOC ALPL AMIGO3 AMOTL2 AMT ANAPC11 ANGPT4 ANK1 ANK2 ANKLE1 ANKRD13B ANKRD13D ANO1 AOC3 AP3S2 APBB1 APC2 APOLD1 AQP4 AREG ARHGAP23 ARHGAP44 ARHGDIG ARHGEF17 ARHGEF4 ARID5A ASAP3 ASIC1 ASIC2 ASIC3 ASIC4 ASPHD2 ASPN ASTN1 ATF3 ATG9B ATP5MC2 ATP6V1B1 ATRAID ATXN7L2 B3GALT2 B3GNT3 B9D2 BAAT BARX1 BAZ2A BBOX1 BCAR1 BCKDHA BDKRB1 BGLAP BHLHE40 BMP1 BMP4 BRINP1 BTNL2 C1QTNF1 C1QTNF5 C2CD4A C7 CA4 CA8 CACNA1E CACNA2D2 CACNB3 CAD CADPS CAPG CAPN8 CARMIL3 CASKIN1 CASTOR1 CAV2 CBLN2 CCDC102A CCDC102B CCDC142 CCDC28B CCDC3 CCL17 CCL4 CCN1 CCN2 CD109 CD34 CD5 CD6 CD9 CD93 CDC6 CDH13 CDH19 CDH3 CDH4 CDHR4 CDK18 CDK2AP2 CDKN1A CDON CEBPA CEBPB CEBPD CELA3B CELF5 CELSR2 CENPA CERCAM CFP CGN CHAC1 CHAT CHGA CHRD CHRDL2 CHRNA3 CHRNA7 CHST1 CIAO1 CISH CKB CKMT1A CLCF1 CLDN19 CLDN23 CLDN3 CLDN5 CLDN7 CLIC3 CLN3 CLVS2 CNGA4 CNNM1 CNTF CNTFR CNTN2 CNTN3 COL11A1 COL13A1 COL14A1 COL15A1 COL16A1 COL18A1 COL19A1 COL1A1 COL1A2 COL20A1 COL21A1 COL24A1 COL27A1 COL28A1 COL2A1 COL5A1 COL6A6 COL7A1 COL8A1 COL8A2 COL9A2 COQ10A COQ4 CORO2B CORO6 CORO7 COX8A CPLANE2 CPLX2 CPN1 CPN2 CPXM1 CRABP2 CRELD1 CRIP2 CRLF1 CRMP1 CRP CRTAC1 CRTC2 CRYAB CS CSAD CSF1 CSPG4 CSRNP2 CSRP1 CTDNEP1 CTNNA2 CTSK CTXN1 CUX2 CYB561 CYP11A1 DAG1 DAZAP2 DBH DBN1 DBNDD1 DCAF11 DCHS1 DCX DDC DDIT3 DDIT4 DDR2 DEPDC7 DEPTOR DES DGKG DGUOK DHDH DHH DHRS13 DIO3 DLL3 DMAC2 DMD DMTN DNAJB5 DNAJC5G DNER DOHH DOK5 DPP10 DPP6 DQX1 DRP2 DTNA DUSP1 DUSP23 DUSP26 DUSP3 DUSP8 DYNC1I1 DYNLT4 EBF3 EBP ECE2 ECH1 ECSIT EDA2R EEF1A2 EEF1G EGF EGR1 EHD2 EIF4B EIF4EBP2 EIF5A ELAVL4 ELN ELOVL2 ELP5 EMID1 EMILIN1 EMP1 ENG ENGASE ENTPD2 ENTREP2 EPHA2 ERBB2 ERBB3 ERBB4 EREG ESAM ESPN EXOSC5 EXTL1 F8 FAIM2 FAM13C FAM171A2 FAM20A FAM229A FBLIM1 FBLN7 FERMT2 FERMT3 FEZ1 FGF1 FGF13 FGF14 FGFR1 FHIP1B FHL5 FIBIN FILIP1 FKBP10 FKBP11 FLNA FLOT1 FMNL3 FMOD FOS FOSL2 FOXB1 FOXD3 FOXE1 FOXF1 FOXO6 FOXS1 FPGS FREM1 FRMD8 FRMPD3 FSTL3 FSTL5 FXYD6 FZD2 FZD8 G6PC1 G6PC3 GABRA3 GADD45B GAL GAL3ST1 GALNT5 GALR1 GAP43 GCDH GDF11 GDNF GEMIN7 GFRA2 GFRA3 GFRA4 GGCX GIT1 GJB1 GLDN GLI1 GLIS2 GLYATL3 GMPPB GNAZ GNMT GPAT2 GPKOW GPM6A GPR142 GPR22 GPRC5A GPRC5C GRB7 GREM1 GREM2 GRHPR GRIN2C GRIN3B GRM7 GRN GTPBP3 GUCY2C GZMM H1-0 H2AJ H2AX HACL2 HAPLN3 HAS2 HAX1 HBA1 HBM HDAC5 HDDC3 HEPACAM HES1 HEY2 HEYL HGH1 HIC1 HNRNPUL1 HOOK2 HOXD3 HR HS3ST2 HS3ST3B1 HSPB1 HSPB7 HSPG2 HTR4 HYAL1 HYAL2 HYAL3 ICAM5 ID1 ID4 IER5 IGFBP4 IGFBP5 IGSF11 IGSF21 IGSF9 IL11RA IL17RC IL17RE IL1B IL34 IL6R INAFM2 INO80B INO80E IPO4 IRAG1 IRS2 IRX6 ISLR2 ISOC2 ISYNA1 ITGA11 ITGA2B ITGA3 ITGA7 JAKMIP3 JDP2 JMJD8 JPH3 JTB JUN JUNB JUND KANK3 KANK4 KANSL2 KAZALD1 KCNA6 KCNC4 KCNF1 KCNH2 KCNIP4 KCNJ9 KCNK3 KCNN3 KCNQ4 KCNT1 KCNV1 KEAP1 KIAA1614 KIAA1755 KIF1A KIF5A KIFC2 KIRREL1 KIRREL3 KLF1 KLF2 KLF4 KLHDC8A KLHDC8B KLHL4 KMT5C KNDC1 KRT18 KRT20 LAMA4 LAMB2 LAMC3 LAMTOR2 LBX2 LDHD LGI3 LIF LIM2 LIMCH1 LINGO1 LLGL1 LMNA LMO1 LMTK1 LOXL3 LRFN1 LRG1 LRRC15 LRRC20 LRRC4C LRRC75B LRRTM4 LSM10 LTBP2 LZTS2 LZTS3 MAB21L2 MAFF MAMDC4 MAP1B MAP2 MAP3K6 MAP6 MAP7D1 MARVELD1 MATN2 MAX MCAM MCAT MDGA2 MECP2 MED11 MED29 MEGF10 METRN METTL25B METTL27 MEX3B MFAP2 MGAM MGAT1 MID1IP1 MID2 MIDN MISP MKRN3 MMD2 MMEL1 MMP1 MMP11 MMP17 MMP27 MOG MOGS MPL MPZ MRI1 MRPL4 MRPL43 MRPL55 MRPS21 MRPS24 MST1 MSX1 MTERF4 MTFP1 MTMR11 MTSS2 MUC2 MUC4 MUS81 MUSTN1 MVD MXRA7 MYH7 MYL9 MYO18A MYOC MZB1 NAALAD2 NAB2 NACAD NAGK NAGLU NALCN NAV1 NCAM2 NCKAP5L NCS1 NDUFA13 NDUFAF3 NDUFB2 NDUFS8 NDUFV1 NEFH NEFL NEFM NFASC NFIC NFIX NFKB2 NGFR NHSL3 NICN1 NID2 NINJ2 NKX3-2 NLGN3 NLGN4X NMNAT2 NOBOX NOS1 NOS3 NPDC1 NPM2 NR1D1 NR2F1 NR4A1 NR4A2 NR4A3 NRG2 NSG2 NT5C1A NTN1 NTN3 NTRK1 OGDHL OGG1 OLFM1 OLFML2A OLFML2B OLFML3 ONECUT3 OSBPL7 OSR2 OTUB1 OXTR P2RX1 P4HA3 PACSIN1 PALLD PALM PAMR1 PAPPA2 PARD6A PAX2 PBXIP1 PC PCBP3 PCDH10 PCDH17 PCK2 PCOLCE PDE4C PDF PDGFC PDLIM4 PDLIM7 PEAR1 PEBP4 PELP1 PFAS PHC2 PHGDH PHLDA2 PHLDA3 PHLDB1 PIM3 PKIB PLAAT1 PLCB1 PLCD3 PLCL1 PLCXD3 PLD3 PLEK2 PLEKHA6 PLEKHG5 PLEKHH3 PLEKHS1 PLIN4 PLP1 PLPPR3 PLVAP PLXDC1 PMP22 PMVK PNKP PNMT POLD2 POPDC2 PORCN POU6F1 PPDPF PPEF1 PPIL1 PPOX PPP1R12C PPP1R15A PPP1R1A PPP1R1B PPP1R1C PPP2R1A PREB PRELP PRKG1 PROCR PRR15L PRR7 PRRX1 PRRX2 PRSS35 PRUNE1 PRX PSD PSD2 PSMB6 PSRC1 PTCH2 PTGDR PTGER2 PTPMT1 PTPRN PTPRR PTPRZ1 PXDNL QPCTL QSOX1 QTRT1 RAB15 RAB3C RAD9A RAI2 RAP1GAP2 RAPGEF3 RAPGEFL1 RASA4 RASAL3 RASD1 RASGRF2 RASL11A RASL11B RASL12 RASSF1 RASSF10 RBFOX2 RBM20 RBPMS RBPMS2 RCCD1 REEP1 RELN REM1 RENBP RERG RFX1 RGS11 RGS2 RGS5 RGS7BP RHOB RIMS3 RNF122 RNF19B RNF207 RNF222 ROBO4 RORC RPL18A RPS26 RPS28 RPUSD3 RRAD RTKN RTN1 RTN2 RTN4RL2 RUNDC3A RUSC2 RXFP2 RXRG S100B S1PR2 SAMD14 SATB2 SBK1 SCARA3 SCARA5 SCARF2 SCN2B SCN9A SCO2 SCRN2 SCYL1 SDC3 SDK2 SELENOH SELENOW SEMA3F SEMA3G SEMA4B SEMA4G SEMA6C SERF2 SERPING1 SFRP5 SFXN3 SGCA SGCG SGIP1 SHANK3 SHE SHH SHISA4 SHROOM4 SIX2 SKIC2 SLC10A4 SLC12A5 SLC18A2 SLC25A39 SLC2A12 SLC35F1 SLC38A3 SLC4A1 SLC4A2 SLC5A6 SLC61A1 SLC6A15 SLC6A8 SLC7A14 SLIT1 SLIT2 SLIT3 SLN SMAD4 SMTN SMUG1 SNAP25 SNCA SNCB SNCG SNTA1 SNTB2 SNX21 SORBS1 SORBS3 SORCS1 SOX10 SOX11 SOX6 SOX8 SP1 SPAG5 SPATA2L SPEG SPOCK1 SPOCK2 SPP1 SPRYD3 SPTB SPTBN2 SPTSSB SRA1 SREBF1 SRPX2 SSBP4 ST6GAL2 ST6GALNAC1 ST6GALNAC6 STAB2 STC1 STMN2 STMN3 STMN4 SUOX SUV39H1 SV2C SYDE1 SYN2 SYNDIG1 SYNPO2 SYPL2 SYT12 SYT4 SYT7 SYTL1 TACR2 TAF6 TAF6L TAMALIN TAPBP TARBP2 TBCB TBXA2R TCEA3 TCF15 TCF21 TCF7L1 TCN2 TENM4 TENT5B TFE3 TFPI2 TGFB1 TGFB2 THBS1 THEM4 THY1 TIMCC TIMELESS TIMM10 TIMM13 TINAGL1 TKFC TLX2 TM4SF4 TMEM101 TMEM132A TMEM132D TMEM147 TMEM167B TMEM198 TMEM200B TMEM216 TMEM35B TMEM59L TMEM61 TMEM98 TMOD2 TMPRSS7 TMUB1 TNFAIP6 TNFRSF14 TNFRSF25 TNFRSF6B TNIP2 TNK2 TNS1 TNS4 TNXB TOMM6 TOX2 TP53TG5 TPM1 TPM2 TPM4 TPPP3 TRABD2B TRAPPC5 TRIM3 TRIM67 TRNP1 TRPM1 TRPT1 TSFM TUBA1A TUBAL3 TUBB TUBB3 TWIST1 TYSND1 UAP1 UBA7 UBALD1 UBTD1 UCHL1 UGT1A8 UNC13A UNC5A UNC80 UPK3BL1 UQCC3 USHBP1 USP2 USP43 UTS2B VASN VAT1L VEGFD VGLL3 VIM VIP VPS72 VWA5B2 WBP1 WDR74 WDR76 WFDC1 WNK4 WNT10A WNT11 WNT4 WNT5B WNT6 ZBTB47 ZFAND2B ZFP36L1 ZFPM1 ZFPM2 ZFTRAF1 ZNF282 ZNF513 ZNF536 ZNF653 ZNF687 ZNF853 ZNRD2
Column: 12864_2018_5033_MOESM3_ESM.xlsx-Fay_Heat_LPStoThermoneutral_LPS-Gene_Symbol

Genes (45): ABCA9 ADAM8 AFF1 ARHGAP12 ATP10D BDKRB2 BEST4 BICDL1 CD36 CHAC1 CMBL COCH DIO2 DMBT1 DPEP2 EDN2 F10 FKBP5 FOXO3 GADD45G IL4I1 KCNK4 LGI2 LHFPL5 LRP11 MSC MT3 NFIL3 NSMF PDK4 PGF PLCH1 RASD1 RB1 RFLNA STC2 SYT12 TMEM278 TMEM37 TNFSF4 TNIP3 TPST1 TTPA TULP1 VWA1
Column: 12864_2018_5033_MOESM3_ESM.xlsx-Br_Thermoneutral_LPS-Gene_Symbol

Genes (114): ABCA9 ABCB5 ADAMTS5 ADCYAP1R1 ADGB ADGRG4 ALS2CL AQP1 AQP3 ARHGAP12 ARSI ATP10B ATP10D ATP2C2 AVPR1B BDKRB2 CAPN14 CAPN3 CCR2 CD28 CD34 CD36 CDH17 CELSR1 CFH CIDEA CMBL COCH COL13A1 COL4A5 CPT1A CRISPLD2 CSRP2 CTSV CYP51A1 DGKQ DIO2 DMBT1 DPEP2 F10 F5 F7 FAM13A FAT2 FBN3 FGL1 FGL2 FKBP5 FOXE1 FOXO3 GABRA5 GADD45G GFI1B GGT1 GJB2 HPGD HSD17B7 HSPB9 HTR3A IL1B IL33R IL4I1 IRX6 ISM1 KCNB2 KCNK4 LGR6 LHFPL5 LRRC56 LSS LVRN MAP7D2 MILR1 MKX MSC MT3 NDRG1 NEK11 NFIL3 OLFML2B OVCH2 PDE10A PDK4 PELI2 PLCH1 PLSCR1 PRLR PROM2 RB1 RFLNA SCD SGCZ SLC15A1 SLC22A3 SLC2A9 SLCO4C1 SPON1 STC2 STXBP6 TAAR1 TAT THSD7A TMC5 TMEM108 TMEM278 TMEM37 TNIP3 TTPA TULP1 VWA1 WNT10A XDH ZBTB16 ZBTB7C
Column: 12864_2018_5033_MOESM3_ESM.xlsx-Br_Heat_LPS-Gene_Symbol

Genes (118): ABCA9 ADCYAP1R1 ADGB ADGRG4 ADGRV1 AQP3 ARSI ATP10B ATP10D ATP2C2 BDKRB2 CAPN14 CAPN3 CCL28 CCR2 CD28 CDHR1 CIDEA CLDN1 CMBL COCH COL13A1 COL4A5 CPEB2 CPED1 CPT1A CRISPLD2 DCHS1 DIO2 DMBT1 DPEP2 DSCAML1 DSG4 ELF5 F10 F5 F7 FAM110C FAM13A FAT2 FBN3 FDPS FGL1 FKBP5 FOXO3 GABRA5 GADD45G GFI1B GGT1 GJB2 GPER1 HPGD HSPB9 HTR3A IL13RA2 IL17C IL1B IL20RA IL33R IL4I1 IRX6 ISM1 KCNB2 KCNK4 KLF15 LAMP5 LGR6 LHFPL5 LRRC1 LRRC32 LRTM2 MAP7D2 MPP2 MUC13 MYO3A NDNF NDRG1 NEK11 NFIL3 OLFML2B OVCH2 PDE10A PDE9A PDK4 PERM1 PLSCR1 PRLR PRRX2 RAB40B RAMP1 RB1 RFLNA SCUBE3 SFTPA1 SGCZ SLC15A1 SLC2A9 SLCO4C1 STC2 STXBP6 TAAR1 TAT THSD7A TMC5 TMC7 TMEM108 TMEM278 TMEM37 TNFSF4 TNIP3 TPBGL TTPA TULP1 USH1C VAMP2 VWA1 WNT10A ZBTB16
Column: 12864_2018_5033_MOESM3_ESM.xlsx-Br_Heat_LPStoHeat_Saline-Gene_Symbol

Genes (511): ABCA13 ABHD3 ABLIM2 ABRA ACACB ACE ACHE ACOT9 ACP3 ACSBG1 ACSS3 ACTL6B ADAM12 ADAM22 ADAMTS2 ADAMTS6 ADCYAP1R1 ADGB ADORA1 ADRA1B ADRA1D AGBL2 AGMO AGTR1 AK7 AKAIN1 AKAP6 ALDH1A1 ALOX5 ALPI ALPL AMER2 ANKRD13B ANKRD34C ANKRD61 APOC3 AQP3 ARHGAP20 ARHGEF39 ARPP21 ASB12 ASCL4 ASIC4 ATCAY ATP10D ATP2B2 ATP4A ATP5MC2 ATP6V1B1 ATP8A2 ATRNL1 ATXN10 B3GNT3 B4GALT6 BAIAP2L2 BBOF1 BBS1 BCHE BEND6 BFSP1 BICDL1 BMPER BMPR1B BRICD5 BSND BSPRY BST1 BTBD17 C1QTNF8 C4A CABP7 CACHD1 CADM1 CADPS CALB1 CALB2 CALHM1 CALHM4 CALHM5 CAMK2A CAMK4 CAPG CAPN14 CAPN3 CARD8 CARMIL2 CASP14 CCDC34 CCDC66 CCDC9 CCL19 CCNG1 CCR2 CD24 CD36 CD55 CD8A CDH8 CDKL1 CDKN2B CEMIP2 CFAP100 CFAP161 CFAP184 CHEK1 CHIA CHN1 CHODL CHRNB1 CHST11 CLDN15 CMBL CNKSR2 CNTFR CNTN5 COL2A1 COL4A5 COL6A6 CORIN CPLX3 CPNE8 CPQ CRISPLD2 CRLF2 CROCC CRP CRX CRYBA4 CRYBB1 CRYGN CSF2RA CSF2RB CST7 CUBN CYP27C1 CYP2D6 CYP46A1 CYTL1 DDIT3 DMBX1 DOC2B DOCK3 DPEP2 DPP10 DPYS DQX1 DRD1 DRD2 DRD3 DRP2 DUSP18 ECHDC1 EDIL3 EDNRB EGFL6 ELFN2 ELMOD1 EMX2 ENKUR ENPEP ESR2 ETNPPL F10 F13A1 F5 F7 FADS6 FAM124A FAM178B FAM184B FAM221A FAM81B FAM89A FBLN5 FDPS FGF13 FGF2 FGL1 FGL2 FHL5 FOXE1 FOXJ1 FRMD1 FRMD5 FRRS1 FSTL4 FTCD FZD6 GABRP GABRR2 GADD45G GALNT16 GALNTL6 GBX2 GCDH GCH1 GCK GCNT3 GCNT7 GGT1 GHSR GJA3 GJB2 GNG4 GP1BA GPER1 GPLD1 GPM6B GPR157 GPR160 GPR37 GPR68 GPRC5C GREB1L GRIA1 GSTA3 GSTM2 GTSF1 GUCA1C GUCA2A GULP1 GYG2 GZMA GZMK H1-8 H2AJ HCK HDAC11 HDAC5 HEBP1 HEPHL1 HEY1 HIP1 HKDC1 HOMER1 HOXB5 HPGDS HPS5 HSF2BP HTR3A HTRA3 IFI27L1 IFNG IL18 IL1B IL1R2 IL20RA IL22RA2 IL33R IL4I1 IL6 INSRR JAKMIP1 JAML JMJD7 KCNA10 KCNB1 KCND1 KCNG3 KCNH2 KCNK10 KCNK4 KCNS1 KIAA0319 KIF26A KLF15 KLHL17 KMO KNDC1 KRT14 KRT17 KSR2 KYNU LAT2 LCA5L LGI2 LGI3 LIN28A LIPE LMOD3 LOX LOXL4 LPO LPXN LRRC3C LRRC40 LRRC56 LRRC71 LRRIQ4 LRRTM1 LRTOMT LVRN LYPD1 LYRM2 MANSC1 MARCHF3 MAT2A MATK MCAT MCC MEGF10 MEI1 METTL25B METTL8 MFSD2B MICA MLC1 MMP11 MMP3 MMP7 MRAP MRC1 MSC MSLN MTHFR MUC1 MXD3 MYF5 MYH15 MYOM1 NAGK NCF1 NDNF NDST4 NEIL3 NFASC NFIL3 NMU NOL4 NOX3 NPY4R NR1H4 NRCAM NRSN1 NRXN1 NTRK2 NUDT9 NUMA1 OGDHL OMD OSBPL7 OST4 OTOL1 P2RX5 P2RY6 PANX2 PAX2 PBXIP1 PCDH8 PCOLCE2 PCYT1B PDE1B PDE9A PDZK1IP1 PERM1 PFAS PGR PHLDA3 PI15 PIWIL1 PLA1A PLA2G2E PLEKHH1 PLPP4 PLS1 PM20D2 PMFBP1 PNPLA4 POLD2 PPFIA2 PPP1R14C PPP1R15A PPP1R42 PPP2R1A PPP2R3A PRLHR PRPH PRPS2 PRTG PSD3 PTER RALGPS2 RALY RAPGEF4 RAPGEFL1 RASAL1 RASAL3 RASGRF1 RB1 RDH5 RFC5 RFLNA RGS6 RNF157 ROBO2 RORA RORC RPS19 RPS5 RUFY4 SCN9A SCNN1B SEC14L3 SEMA3C SGMS2 SH2D1A SH2D5 SH3GL2 SHH SIK1 SLC16A12 SLC1A7 SLC23A1 SLC24A2 SLC2A5 SLC38A11 SLC5A7 SLC66A3 SLC67A2 SLC6A13 SLC6A4 SLC7A7 SLCO1C1 SMDT1 SMKR1 SMOC2 SNPH SORCS3 SOX17 SPAG5 SPATA4 SPATA7 SPON1 SPTSSB SREBF1 SRPX SSTR3 ST6GALNAC5 STARD9 STC2 STEAP4 STOX2 SUSD5 SWSAP1 SYBU SYT6 SYT9 SYTL1 TAGLN3 TARP TBX6 TDO2 TDRD12 TFAP2E TIMELESS TMEM107 TMEM121B TMEM130 TMEM200A TMEM268 TMEM8B TMOD2 TMPRSS11D TMX1 TNFRSF6B TNIP3 TOGARAM2 TPPP2 TRAPPC5 TRAT1 TRIM29 TRIM54 TRIM66 TRPC4 TRPM2 TRPM3 TSPAN18 TTC32 TTLL9 TUBA1C TUBA3D TXK UBASH3A UGGT2 UNC5B UNC5D USH1C USP35 UXT VCAN VIPR2 VSTM2B VTCN1 VWA3A VWA3B WDR74 WNT10A WNT11 WNT8A WSCD2 WT1 XKR6 ZAR1 ZBTB16 ZFTRAF1 ZMYND12 ZNF385D ZNF541 ZNF692 ZPBP ZPBP2
Column: 12864_2018_5033_MOESM3_ESM.xlsx-BrtoFay_Heat_Saline-Gene_Symbol

Genes (1098): A2ML1 ABCA12 ABCA13 ABCA8 ABI3BP ABLIM2 ABLIM3 ACAP3 ACE ACHE ACOT9 ACP3 ACSBG1 ACTA2 ACTG2 ADAM11 ADAM12 ADAM15 ADAM19 ADAM22 ADAMTS1 ADAMTS15 ADAMTS19 ADAMTS2 ADAMTS20 ADAMTS4 ADAMTS8 ADAMTS9 ADAMTSL1 ADCY5 ADCY8 ADD2 ADGRA2 ADGRB1 ADGRB3 ADGRD2 ADGRL3 ADIPOQ ADORA1 ADORA2B ADRA2C AFAP1L1 AGPAT1 AGRN AGTR1 AGTR2 AHNAK2 AJAP1 AK7 AKAP5 AMER2 AMHR2 ANGPT4 ANK1 ANK2 ANKRD50 ANKRD61 ANTXR2 ANTXRL AOC3 APC2 APELA APOD APOLD1 AQP4 AREG ARHGAP36 ARHGAP44 ARHGEF10 ARHGEF39 ARPP21 ASB12 ASB9 ASIC1 ASPHD2 ASPNAT ASTE1 ASTN1 ATF3 ATP2B2 ATP2B4 ATP8A2 ATRNL1 ATXN10 B3GALT2 BAIAP2L2 BBS1 BCHE BDKRB1 BFSP1 BICD1 BMP3 BMPER BMPR1B BMX BNC2 BOC BRICD5 BRINP1 BTNL2 C1QL1 C1QTNF2 C1QTNF5 C1QTNF7 C1QTNF8 C4A C7 CA6 CA8 CAB39L CABP7 CACHD1 CACNA1C CACNA1E CACNA1G CACNA1H CACNA1I CACNA2D1 CACNA2D2 CACNB3 CACNG1 CADM3 CALB2 CALCRL CALHM1 CALHM4 CAPN14 CAPN3 CAPN5 CAPN8 CAPN9 CAPS2 CASKIN1 CASTOR2 CAV1 CAV2 CCDC141 CCDC177 CCDC80 CCDC85A CCKAR CCL17 CCL4 CCN1 CD109 CD300LF CD34 CD55 CD8A CD9 CD93 CDH10 CDH13 CDH19 CDH2 CDH20 CDH4 CDH8 CDHR3 CDK18 CDKN1A CDKN2B CDO1 CELSR1 CEMIP CEMIP2 CEP126 CERCAM CERKL CFAP161 CFAP206 CFAP57 CFL2 CHAD CHAT CHGA CHIA CHODL CHRD CHRDL2 CHRNA3 CHRNA9 CHRNB1 CHRNB4 CHST1 CHST11 CILP CLCN4 CLDN11 CLDN15 CLDN18 CLDN19 CLDN34 CLDN5 CLEC3B CLIC5 CLMP CLVS2 CMYA5 CNKSR2 CNN1 CNTFR CNTN1 CNTN2 CNTN5 CNTNAP2 COCH COL11A1 COL12A1 COL15A1 COL19A1 COL1A1 COL1A2 COL20A1 COL24A1 COL25A1 COL27A1 COL2A1 COL3A1 COL4A5 COL4A6 COL5A1 COL5A2 COL6A1 COL6A2 COL6A3 COL6A6 COL8A1 COL8A2 COLEC10 COMMD10 CORO2B CORO6 CPLX4 CPN1 CPNE5 CPNE8 CPQ CPXM1 CRLF2 CRTAC1 CRYAB CRYBB3 CRYGN CSF1 CSPG4 CSRNP3 CSRP1 CST7 CTNNA2 CTNNA3 CTNNAL1 CTNND2 CTXN1 CUX2 CYBRD1 CYP2D6 CYP46A1 CYP4A22 CYP8B1 CYTL1 DAB2 DACT1 DAO DBH DCHS1 DCLK1 DCN DCX DDC DEK DENND2A DEPDC7 DES DGKG DHDH DHH DIRAS2 DISP3 DLC1 DMBX1 DMD DNAJB5 DNAJC6 DNER DOC2B DOCK3 DOK7 DPP10 DPP6 DPT DPYS DRD1 DRD3 DRD5 DSE DTD2 DTNA DUSP1 DUSP15 DUSP26 DUSP8 DYNC1I1 DYNLRB2 DYSF EBF3 ECE2 EDA2R EDAR EDIL3 EDNRB EEF1A2 EFEMP1 EGF EGFL6 EGR1 EHD2 ELAVL4 ELFN2 ELN EMP1 ENG ENKUR ENO2 ENPEP ENPP6 ENTPD2 EPHA2 EPHA4 ERBB4 ERICH3 ETNPPL EXO1 F13A1 F8 FABP4 FADS6 FAIM FAIM2 FAM124A FAM131B FAM13C FAM184B FAM20A FAM221A FAT1 FAT3 FAT4 FBLN1 FBLN2 FBLN5 FBLN7 FBN1 FER1L6 FERMT2 FEZ1 FGF13 FGF14 FGFR1 FGG FHL1 FHL2 FHL3 FHL5 FHOD3 FIBIN FILIP1 FKBP10 FLNA FLNC FLT4 FMOD FN1 FN3K FNDC4 FOS FOSL2 FOXD3 FOXF1 FOXO6 FOXP2 FOXS1 FREM1 FRMD1 FRMPD3 FRRS1 FST FSTL3 FSTL4 FSTL5 FTCD FZD2 FZD4 FZD6 FZD7 G6PC1 GABBR1 GABRA3 GABRA5 GABRR2 GAL GALNT13 GALNT14 GALNT16 GALNT18 GALNT5 GALNTL6 GALR1 GAS1 GASK1A GCHFR GCNT3 GDF2 GDF9 GDNF GEM GFRA2 GFRA3 GFRA4 GGT1 GIMAP1-GIMAP5 GJA1 GJA3 GJB5 GLDC GLDN GLI1 GLI2 GLIS2 GLT8D2 GLUL GNAZ GNG4 GPC1 GPC4 GPM6A GPM6B GPR149 GPR152 GPR156 GPR158 GPR20 GPR22 GPR83 GPRC5A GREB1 GREB1L GREM1 GREM2 GRIK1 GRIK4 GRK5 GRM4 GRM7 GRP GSN GUCA1C GUCY1A1 GUCY2C GYPC H2BC1 H3C13 HAPLN1 HAPLN3 HAS2 HEG1 HEPACAM HEY2 HHATL HKDC1 HMCN1 HOXA6 HOXB2 HOXB4 HOXB5 HOXB6 HOXB9 HPGD HPGDS HRH1 HS3ST2 HS3ST3B1 HSD3B1 HSF2BP HSPA2 HSPB1 HSPB8 HSPG2 HTR1B HTR1D HTR2A HTR4 HTRA3 HUNK ICAM5 IFI27L1 IFNG IGFBP5 IGSF11 IGSF21 IL11RA IL1RAPL2 IL6 ILDR2 INHBA INKA2 IRAK1BP1 ISLR2 ISM1 ITGA1 ITGA4 ITGA7 ITGB3BP ITGB4 ITGB5 ITIH5 JAKMIP1 JAM3 JCAD JDP2 JMJD7 JPH2 JUN KALRN KANK4 KBTBD11 KBTBD13 KCNA6 KCNB1 KCNC4 KCND1 KCND2 KCNE4 KCNF1 KCNH2 KCNH6 KCNIP1 KCNJ4 KCNK10 KCNK17 KCNK3 KCNMA1 KCNMB1 KCNN3 KCNQ2 KCNQ3 KCNT1 KCNV1 KDR KHDRBS2 KIAA0319 KIF1A KIF21A KIF26B KIF5A KIFC1 KIFC2 KIRREL1 KLB KLF2 KLF4 KLHDC8A KMO KNDC1 KRT17 KRT20 KSR2 KYNU L3HYPDH LAMA2 LAMA4 LCA5L LDB2 LECT2 LEF1 LHX1 LIF LIM2 LIMS2 LIN28A LINGO1 LMCD1 LMNA LMO1 LMOD1 LNP1 LOX LOXL3 LPL LPO LRP1 LRP1B LRRC32 LRRC40 LRRC4C LRRC56 LRRC71 LRRC75A LRRC75B LRRCC1 LRRN3 LRRTM1 LRRTM4 LTBP1 LTBP2 LUM LUZP2 LVRN LYPD1 LYRM2 LZTS3 MAB21L2 MAFF MANSC1 MAOA MAP1A MAP1B MAP3K15 MAP6 MAPK10 MARCHF3 MATN2 MC4R MCAM MCM9 MCOLN2 MDGA1 MDGA2 MEGF10 METTL8 MFAP5 MFSD2B MGAM MGP MICA MID2 MINAR1 MLC1 MMD2 MMEL1 MMP1 MMP10 MMP17 MMP3 MMRN1 MPPED2 MPZ MRAP MRC1 MRC2 MSANTD1 MSLN MSMO1 MSMP MSRB3 MTCL1 MTCL2 MTNR1B MTSS2 MUC1 MUC2 MUC4 MUSK MUSTN1 MXRA7 MYF5 MYH10 MYL9 MYLK MYO18A MYO7A MYOM1 NAALAD2 NACAD NANOG NAV1 NAV2 NCAM1 NCAM2 NCS1 NDST4 NDUFA6 NEFH NEFL NEFM NEGR1 NELL1 NEURL1B NEXN NFASC NGF NGFR NID2 NINJ2 NKD1 NKX3-2 NLGN3 NLGN4X NMNAT2 NMU NMUR1 NOBOX NOCT NOL4 NOS1 NOVA1 NPAS2 NPFFR1 NPR2 NPR3 NPTX1 NPY2R NR1H4 NR2F1 NR4A1 NR4A2 NR4A3 NRCAM NRIP3 NRP1 NRSN1 NRXN1 NSG2 NT5C1A NTN3 NTNG1 NTRK2 NTRK3 NXPH2 OBSCN OC90 OGN OLFM1 ONECUT3 OPCML OSGEPL1 OSR2 OSTN OXTR P2RX1 P2RY2 P4HA3 PACSIN1 PALLD PALMD PAMR1 PAPLN PAPPA PAPPA2 PAX2 PCBP3 PCBP4 PCDH10 PCDH11X PCDH17 PCDH20 PCDHAC1 PCDHB15 PCOLCE2 PCSK2 PCSK6 PCYT1B PDE1C PDE3A PDE4C PDE5A PDE9A PDLIM7 PDZK1IP1 PDZRN3 PENK PERM1 PEX5L PFKFB4 PGR PHLDA2 PI15 PI16 PKD1 PKIB PLA1A PLAAT1 PLAC9 PLCB4 PLCH1 PLCL1 PLCXD3 PLEKHA6 PLP1 PLPP3 PLPP4 PLPPR2 PLPPR3 PLPPR4 PLXDC1 PLXNA2 PMP22 PNMT POGLUT3 POPDC2 POU2F3 PPDPF PPEF1 PPFIA4 PPIC PPP1R12B PPP1R14C PPP1R1A PPP1R1C PRDM14 PRDM6 PRICKLE1 PRKAA2 PRKG1 PRLHR PRMT8 PROCR PROKR2 PRPH PRPS2 PRRX1 PRRX2 PRSS35 PRTG PSD PSD2 PTCH2 PTER PTGER3 PTGES PTGS1 PTPRD PTPRR PTPRU PXDNL PYGB RAB26 RAD51C RAD54B RAI2 RALY RAP1GAP2 RAPGEF3 RAPGEF4 RASD2 RASGRF2 RASL10B RASL12 RBFOX2 RBM20 RBPMS2 REEP1 RELN REM1 RERG RET RGS2 RGS5 RGSL1 RHOBTB1 RHOBTB3 RIMS3 RNASEK RND3 RNF207 RNF222 ROBO2 ROBO4 ROR2 RPH3A RPL22L1 RPS5 RRAD RSPO3 RTN1 RTN4R RUSC2 RXFP2 RXRA RXRG RYR2 S100A1 S100B SARDH SATB2 SBSPON SCARA5 SCN2A SCN2B SCUBE2 SDC3 SELENBP1 SEMA3C SEMA3F SEMA3G SEMA5B SERINC5 SERPINB2 SERPINF1 SFRP5 SGCA SGCD SGCG SGIP1 SGK1 SH2D4B SH2D5 SH3GL2 SLC13A3 SLC16A12 SLC16A2 SLC18A2 SLC1A7 SLC22A16 SLC2A12 SLC2A5 SLC35F1 SLC38A11 SLC4A1 SLC5A7 SLC66A3 SLC6A1 SLC6A17 SLC6A2 SLC7A11 SLC7A14 SLC7A7 SLCO1B1 SLCO1C1 SLCO2A1 SLIT1 SLIT2 SLIT3 SLITRK2 SLN SMARCD3 SMDT1 SMO SMOC1 SMTN SNAP25 SNCA SNCB SNCG SNTA1 SOBP SORBS1 SORCS1 SORCS2 SORCS3 SORL1 SOX10 SOX8 SPARC SPATA17 SPATA7 SPEG SPINK4 SPOCK1 SPOCK3 SPON1 SPP1 SPRY1 SPRY3 SPTB SRCIN1 SRPX SRPX2 SSPN SSTR2 SSTR3 ST3GAL4 ST6GAL2 ST6GALNAC1 ST6GALNAC5 STAB1 STAB2 STARD13 STARD9 STC1 STMN3 STMN4 STOX2 SULT6B1 SUSD5 SV2C SVEP1 SWSAP1 SYBU SYDE2 SYN2 SYNDIG1 SYNPO2 SYT4 SYT6 SYT9 SYTL4 TACR1 TACR2 TAFA5 TAGLN3 TARP TBX18 TCF21 TDO2 TEAD3 TENM4 TENT5D TFPI2 TGFBR3 THBS1 THBS2 THSD1 THY1 TK2 TLCD2 TLL1 TM4SF4 TMC3 TMCC2 TMEM121B TMEM130 TMEM132D TMEM200A TMEM200B TMEM237 TMEM255B TMEM45A TMEM59L TMEM65 TMOD2 TMPRSS7 TMTC1 TNFAIP6 TNS1 TNXB TOX2 TPM1 TPM2 TPPP2 TPPP3 TRABD2B TRIM29 TRIM67 TRPC7 TRPM2 TSPAN7 TTC29 TTC32 TTC6 TTLL7 TUB TUBA1A TUBA3D TUBAL3 TUBB3 TWIST1 UBASH3A UCHL1 UNC80 USH1C UTS2B VAT1L VCAN VGLL3 VIL1 VIM VIP VIPR2 VIT VSTM2B VTCN1 VWA3A VWA3B VWA5A VWC2 VWF WASF3 WFDC1 WNT11 WNT2 WNT4 WNT8A WSCD1 WSCD2 XKR6 ZBTB47 ZFPM2 ZIC2 ZMAT4 ZMYND10 ZMYND12 ZNF385D ZNF488 ZNF521 ZNF536 ZNF692 ZPBP2
Column: 12864_2018_5033_MOESM3_ESM.xlsx-BrtoFay_Thermoneutral_LPS-Gene_Symbol

Genes (16): BAG3 CASP3 CASP9 CCL4 CD40 H6PD HSP90AA1 HSPA2 HSPH1 IFNG IL10 IL18 IL1B NOS2 RPL4 TLR4
Column: 12864_2018_5033_MOESM8_ESM.docx-0-Gene
Caption: including both up- and down-regulation, and both significant and nonsignificant DE (see Additional file **8**)  Primers for qPCR validation of differential expression using the Biomark HD system. (DOCX 18 kb)

Paper: PMC6117931
